Source: Rummagene, which extracts columns of genes from supplementary tables. Genes are given as human symbols even where the study used another organism, and not in the table's order.

Genes (7): ADCY10, ADCY3, ADCY7, AKAP1, AKAP3, AKAP8, COL1A2
Column: v1.xml-Table_3-Gene

Paper: PMC6338508
